Paper: PMC10694048
Gene lists read by software from the paper's tables and supplementary files (Rummagene). Names were converted to human gene symbols, whatever the organism studied; row order is not kept.

Column: mmc3.docx-1-Unnamed_0
Caption: Supplementary data 3
Genes (5): ERBB3, ERBB2, MSH6, PMS2, ARID1A
